Paper: PMC2840995
Source: Rummagene, which extracts columns of genes from supplementary tables. Genes are given as human symbols even where the study used another organism, and not in the table's order.

Column: v1.xml-Table_1-Gene
Genes (43): ACTG1 CCDC50 CDH23 CLDN14 COCH COL11A2 CRYM DIAPH1 ESPN ESRRB EYA4 GJA1 GJB2 GJB3 GJB6 GSDME KCNQ4 MYH14 MYH9 MYO15A MYO1A MYO3A MYO6 MYO7A OTOA OTOF PCDH15 PJVK POU3F4 POU4F3 RDX SLC26A4 SLC26A5 STRC TECTA TMC1 TMIE TMPRSS3 TRIOBP USH1C USH2A WFS1 WHRN

Column: v1.xml-Table_1-Locus
Genes (26): ADGRV1 CCDC50 CLDN14 COCH DIAPH1 ESPN EYA4 GRHL2 GSDME LHFPL5 MARVELD2 MYH14 MYH9 MYO15A MYO1A MYO3A OTOA OTOF PJVK POU3F4 POU4F3 RDX STRC TRIOBP USH1G USH2A

Column: v1.xml-Table_2-genes
Genes (13): ACTG1 CCDC50 CDH23 CLDN14 COCH COL11A2 DIAPH1 ESRRB GJB2 MYH14 OTOA POU3F4 WHRN

Column: v1.xml-Table_2-Unnamed_3
Genes (12): CDH23 CLDN14 CRYM ESPN ESRRB EYA4 GJB2 GJB6 GRHL2 GSDME KCNQ4 TECTA

Column: v1.xml-Table_2-Unnamed_4
Genes (11): CLDN14 ESRRB GJB2 GJB3 GJB6 KCNQ4 MYH14 MYH9 MYO15A MYO1A WFS1

Column: v1.xml-Table_2-Unnamed_5
Genes (9): GJB2 GJB6 GRHL2 KCNQ4 MYH14 MYO3A PCDH15 POU3F4 TMIE

Column: v1.xml-Table_2-Unnamed_6
Genes (10): GJB3 GJB6 GRHL2 MYH14 MYH9 MYO6 PCDH15 PJVK SLC26A4 WFS1

Column: v1.xml-Table_2-Unnamed_7
Genes (9): GJB6 GRHL2 MYH14 MYH9 MYO7A OTOF SLC26A4 TMPRSS3 WFS1

Column: v1.xml-Table_2-Unnamed_8
Genes (8): GRHL2 MYH14 MYH9 OTOF PCDH15 POU4F3 TMPRSS3 WFS1

Column: v1.xml-Table_2-Unnamed_9
Genes (5): MYH9 PCDH15 RDX TMPRSS3 WFS1
